Paper: PMC6934727
Gene lists read by software from the paper's tables and supplementary files (Rummagene). Names were converted to human gene symbols, whatever the organism studied; row order is not kept.

Column: 41598_2019_Article_56566.nxml--Gene
Caption: of down-regulated lncRNAs or up-regulated miRNAs were overlapped with down-regulated DEGs (Fig. 4a,b, Table **2**)  The differentially expressed candidate genes and their target non-coding RNAs in bovine placentasBMP7MSTRG.161616MSTRG.151156MSTRG.236813SLC14A2RIMS2ABCB4MSTRG.195717KCNH3TRPC4SLC16A4SLC46A2SERPINA5
Genes (9): KCNH3, SERPINA5, SLC46A2, TRPC4, SLC14A2, ABCB4, SLC16A4, RIMS2, BMP7
